Source: Rummagene, which extracts columns of genes from supplementary tables. Genes are given as human symbols even where the study used another organism, and not in the table's order.

Genes (5): DCC F2 F3 HYCC1 LTA
Column: hmer-10-073.nxml--Unnamed_1
Caption: Annual transition probabilities were taken from multiple sources in the literature (**Table 2**)  Annual transition probabilities in different studiesF1SVRF2F3CCDCCHCCLTLrD

Paper: PMC6118285
